Paper: PMC11119997
Gene lists read by software from the paper's tables and supplementary files (Rummagene). Names were converted to human gene symbols, whatever the organism studied; row order is not kept.

Column: foods-13-01443.nxml-Table_1-Fraction; foods-13-01443.nxml-Table_2-Active_Compounds_Cell_Line; foods-13-01443.nxml-Table_3-Fraction
Genes (5): ATP5PF, F2, F3, F5, F7
